Paper: PMC5098145
Source: Rummagene, which extracts columns of genes from supplementary tables. Genes are given as human symbols even where the study used another organism, and not in the table's order.

Column: srep36493.nxml--Desc; srep36493-s1.xls-Supplementary_Table_1-Unnamed_2
Caption: method (see Methods). The key parameters of the 1D-DDg prognostic models are shown in **Table 1**  Parameters of one-dimensional data-driven grouping (1D-DDg) method for selected mRNA and clinical variables when applied to the training set comprising 349 TCGA patients diagnosed with high-grade serous ovarian cancer (HGSC)CFDCDK4FZD1CCT2MMP13ARPC1BageCALD1EDNRATGFBR2CDC6TUBBNCAPD2PIK3R1PDGFRACD44POLR2JPOLR2DNCAPG2HGFGNG12FGFR1POLA2CCL2MCM2LAMA4COL3A1PLAURDNMT1CD93CAV2MIS12TCP1CBX3CHEK1VCLNCAPH
Genes (36): COL3A1, CFD, NCAPD2, PDGFRA, CDC6, CCT2, POLR2D, POLA2, MIS12, TGFBR2, CDK4, HGF, CALD1, FGFR1, CBX3, VCL, TUBB, CCL2, EDNRA, MMP13, GNG12, MCM2, TCP1, DNMT1, CHEK1, LAMA4, CAV2, NCAPG2, CD93, POLR2J, FZD1, NCAPH, PLAUR, PIK3R1, CD44, ARPC1B
